Source: Rummagene, which extracts columns of genes from supplementary tables. Genes are given as human symbols even where the study used another organism, and not in the table's order.

Genes (10): LTF C5 CFH SERPINA1 GAPDH DSP FN1 ITIH4 DSG1 C4A
Column: metabolites-12-00399.nxml--Gene_Symbol
Caption: proteins with significant differences pre- and post-therapy, ordered by q value, are shown in **Table 3**  Differentially expressed proteins in serum after 6-month treatment with denosumab, ordered by q-valueDSPC4ALTFITIH4GAPDHCFHC5SERPINA1FN1DSG1

Paper: PMC9143104
